Paper: PMC6454152
Gene lists read by software from the paper's tables and supplementary files (Rummagene). Names were converted to human gene symbols, whatever the organism studied; row order is not kept.

Column: fgene-10-00270.nxml--Gene_symbol
Caption: **Table 1**  Top 10 predictions for lung cancer and bladder cancerLUNG CANCERSEMA4AKCNK9MYL2DENND5AHTRA1GABRA1ATP6AP1KCTD17HFEBCS1LBLADDER CANCERPDYNDKC1SMAD3MCCDMP1MGPCALRCASQ2SOX18GATM
Genes (20): ATP6AP1, BCS1L, CALR, CASQ2, DENND5A, DKC1, DMP1, GABRA1, GATM, HFE, HTRA1, KCNK9, KCTD17, MCC, MGP, MYL2, PDYN, SEMA4A, SMAD3, SOX18
